Paper: PMC9898696
Source: Rummagene, which extracts columns of genes from supplementary tables. Genes are given as human symbols even where the study used another organism, and not in the table's order.

Column: 12943_2023_1729_MOESM3_ESM.xlsx-Table_S4-Unnamed_1
Caption: design is shown in Fig. S1 (Additional file 1). The algorithm was established in **3**  Additional file 3: Supplementary Table 1. Patient characteristics of the training cohort. Supplementary Table 2. Characteristics of the UTUC validation cohort. Supplementary Table 3. Characteristics of the utLIFE-UC MRD cohort. Supplementary Table 4. Mutation used as candidate markers. Supplementary Table 5. AUC of different Cutoff_1 value in the training set. Supplementary Table 6. The diagnostic performance comparing the CNV score model with all autosomes and with specific chromosomes. Supplementary Table 7. Performance of the ML models in modeling cohort. Supplementary Table 8. Performance of TCGA validation cohorts by 3 ML models
Genes (17): CDC73, TBX3, LRRK2, EED, AGO2, CDKN1A, KLHL6, HDAC9, SDHA, ZNF217, SLIT3, SOS1, H3C14, TERT, TP53, FANCF, EPHA3

Column: 12943_2023_1729_MOESM3_ESM.xlsx-Table_S4-Unnamed_2
Genes (17): ZFHX4, PPP2R1A, MGA, GNAS, PBRM1, RIT1, WHR1, MAP4K3, LIG4, PAX5, RHBDF2, KIT, HRAS, RINT1, PRKAR1A, MAD1L1, ABCC2

Column: 12943_2023_1729_MOESM3_ESM.xlsx-Table_S4-Unnamed_3
Genes (17): FGFR1, ACTB, STK11, CYLD, BAP1, CDKN2C, SPOP, RAD50, CCND1, ASXL3, ATRX, PPP6C, RAD51C, STAT5B, NQO1, TPMT, ACVR1

Column: 12943_2023_1729_MOESM3_ESM.xlsx-Table_S4-Unnamed_4
Genes (17): RICTOR, IDH2, ADAMTS12, TBL1XR1, MAP3K13, GRIN2A, RANBP2, E2F3, AXIN1, BRD4, DCUN1D1, TMEM127, PARP4, RRM2, RBM10, PCDH10, CASP7

Column: 12943_2023_1729_MOESM3_ESM.xlsx-Table_S4-Unnamed_5
Genes (17): VHL, SRSF2, CDKN2A, BCL6, GALNT12, CDKN1B, GNAQ, PDPK1, CBFB, ZNF423, MSI1, TRRAP, ARFRP1, TSC1, FOXO1, EPHB1, STT3A

Column: 12943_2023_1729_MOESM3_ESM.xlsx-Table_S4-Unnamed_6
Genes (17): ETV5, BRINP3, FOLR3, FGFR4, RPS6KA4, KEAP1, CCND2, ERBB2, FRK, IDH1, INPP4B, PIK3C2G, ANKRD11, TET2, RYBP, GLI1, MDH2

Column: 12943_2023_1729_MOESM3_ESM.xlsx-Table_S4-Unnamed_7
Genes (17): KLF4, SESN1, FES, PIK3C3, DCAF4L2, BCL2L11, RASA1, TP53BP1, MEF2B, FANCE, ERG, PTCH1, PTP4A1, PARP1, TAP2, KDM5A, RPTOR

Column: 12943_2023_1729_MOESM3_ESM.xlsx-Table_S4-Unnamed_8
Genes (17): SOX17, MYOD1, MAGI2, CCN6, ZAN, NEGR1, ZRSR2, SLIT2, ALOX12B, CYP2B6, CUL4B, FANCI, FOXL2, CDC42, ADGRG4, NCAM1, PAK1

Column: 12943_2023_1729_MOESM3_ESM.xlsx-Table_S4-Unnamed_9
Genes (16): LRFN5, TOP2A, ENG, SLC45A2, RPP30, TGFB1, TYK2, ATM, IRF4, RAD51, GPS2, RARA, ITPA, SPEN, RPS26, HLA-A

Column: 12943_2023_1729_MOESM3_ESM.xlsx-Table_S4-Unnamed_10
Genes (16): H3C3, CASP8, EMSY, POLE, JAK2, PER1, JUN, HLA-B, KLC1, ACVR2A, ASTN2, ASXL2, PIK3R2, CUL4A, KNSTRN, NAV3

Column: 12943_2023_1729_MOESM3_ESM.xlsx-Table_S4-Unnamed_11
Genes (15): NBN, PARP3, RP1L1, CSMD3, FRS2, RRAS, BARD1, BBC3, RPS6KB2, FANCB, H3-5, INHBA, RUNX1T1, CHST3, NLRP3

Column: 12943_2023_1729_MOESM3_ESM.xlsx-Table_S4-Unnamed_12
Genes (16): SMAD2, ADGRA2, HNF1B, MAP2K2, DDB1, C6orf118, MLH1, FBXL7, PGR, DNMT1, KLHL1, PNRC1, LRRIQ3, NSD3, FOXA1, TDG

Column: 12943_2023_1729_MOESM3_ESM.xlsx-Table_S4-Unnamed_13
Genes (16): H3C6, CNTNAP5, SLCO1B3, EPAS1, CDK12, PRIM2, SUFU, GAPDH, BCL2L1, ABCB1, CYP2C19, POLD1, APOB, RHEB, FLCN, CDH9

Column: 12943_2023_1729_MOESM3_ESM.xlsx-Table_S4-Unnamed_14
Genes (16): LIG3, PPARD, MSH3, PIK3C2B, EIF4E, TIPARP, ROCK1, WT1, GABRA2, MDM2, TRIM58, IGF1R, EPHA5, FANCL, RHOA, RAB35

Column: 12943_2023_1729_MOESM3_ESM.xlsx-Table_S4-Unnamed_15
Genes (16): HAPLN1, KCNJ3, GGH, GATA3, PRKCI, RB1, NOTCH2, GID4, CYP2C9, BCL10, NLRP5, GSTP1, NUBPL, GATA4, RBBP8, GPR158

Column: 12943_2023_1729_MOESM3_ESM.xlsx-Table_S4-Unnamed_16
Genes (16): CRLF2, GSTA1, CCNE1, TOPBP1, NFE2L2, GPC3, ZBTB2, CCDC6, NF2, SH2B3, H3C7, CEBPA, NCOA4, CDK8, TSC2, DICER1

Column: 12943_2023_1729_MOESM3_ESM.xlsx-Table_S4-Unnamed_17
Genes (16): CD274, IRS2, MOCS2, EGFL7, TG, PIK3R1, FH, WEE1, TLR4, UPF1, RPL11, FRYL, SLC19A1, MRE11, PDGFRB, TFEC

Column: 12943_2023_1729_MOESM3_ESM.xlsx-Table_S4-Unnamed_18
Genes (16): KMT5A, FAM135B, ELF3, MYCL, RPS19, CHRM2, INPPL1, NOTCH1, KMT2D, KMT2A, SLC8A1, ERICH3, PPP4R2, AR, FLT3, SF3B1

Column: 12943_2023_1729_MOESM3_ESM.xlsx-Table_S4-Unnamed_19
Genes (16): RRAS2, CSF3R, MPL, ERCC5, GATA6, PIK3CA, NUP93, SPHKAP, ARID1A, PLPPR4, SLITRK3, INPP4A, MTOR, PALB2, H3C4, ERBB4

Column: 12943_2023_1729_MOESM3_ESM.xlsx-Table_S4-Unnamed_20
Genes (16): BCORL1, FGF23, RAD54L, SETMAR, SYK, ZNF804A, NUF2, LRRC4C, CDH10, H3C10, TNFRSF14, SESN2, MYD88, CRKL, CDK4, SLX4

Column: 12943_2023_1729_MOESM3_ESM.xlsx-Table_S4-Unnamed_21
Genes (16): CARD11, FGF6, INSRR, DCAF12L1, QKI, PML, GSTM1, BTG1, ERCC4, TMPRSS2, MAP3K14, ALK, AKT2, FYN, FGF7, SOCS1

Column: 12943_2023_1729_MOESM3_ESM.xlsx-Table_S4-Unnamed_22
Genes (16): FBN2, NPM1, CTCF, COP1, CTLA4, CNTNAP2, ACTG1, LATS2, SPINK1, MAP2K1, XPO1, CYSLTR2, PMS2, MEN1, PDHA2, ATR

Column: 12943_2023_1729_MOESM3_ESM.xlsx-Table_S4-Unnamed_23
Genes (16): RPS24, FGD1, CSDE1, H3C12, TPM3, TGFBR2, PPARG, ETV4, RTEL1, GRID1, LRRTM4, FGF12, MCL1, KCNT2, ESR2, HLA-C

Column: 12943_2023_1729_MOESM3_ESM.xlsx-Table_S4-Unnamed_24
Genes (15): RXRA, RAD51D, NOTCH3, SDHB, PRKD1, H3-3B, PAK3, UGT1A8, IGF1, CUL3, MYCN, EZH2, SLITRK1, WRN, PALLD

Column: 12943_2023_1729_MOESM3_ESM.xlsx-Table_S4-Unnamed_25
Genes (14): TCF7L2, FANCM, SHQ1, MALT1, GRM3, KAT6A, YAP1, BLM, RNF43, GRM8, MYC, IFNL3, DROSHA, NEIL1

Column: 12943_2023_1729_MOESM3_ESM.xlsx-Table_S4-Unnamed_26
Genes (16): AKT3, PREX2, SDHC, FOXP1, BIRC3, AURKA, ABCG2, CD79A, ZIC4, MET, ANK2, SH2D1A, ABL2, XRCC2, CTNNA2, AMER1

Column: 12943_2023_1729_MOESM3_ESM.xlsx-Table_S4-Unnamed_27
Genes (16): ACVR1B, GATA2, CYP2C8, ZNF536, NRAS, TGFBR3, NKX2-1, ZNF703, HSP90AA1, GREM1, RPA1, NOTCH4, STAT5A, AXIN2, PRCC, FIP1L1

Column: 12943_2023_1729_MOESM3_ESM.xlsx-Table_S4-Unnamed_28
Genes (16): DNMT3A, MNAT1, EZR, DAXX, KRAS, BRCA1, H3C1, NEIL3, NFKBIA, LMO1, IRF2, PRDM1, CDA, CFTR, KEL, ASXL1

Column: 12943_2023_1729_MOESM3_ESM.xlsx-Table_S4-Unnamed_29
Genes (16): ERCC3, RAD21, MSI2, PAX8, STAG2, INSR, XRCC3, H3C13, HNF1A, SMAD7, POLM, EML4, MS4A3, H2BC5, MAP3K1, IKBKE

Column: 12943_2023_1729_MOESM3_ESM.xlsx-Table_S4-Unnamed_30
Genes (16): TYMS, FGFR3, FLT1, HOXB13, PRKDC, EGFR, SOX9, BCL2, TP63, VTCN1, SMARCB1, MDC1, FAT1, PIP5K1A, EWSR1, IL10

Column: 12943_2023_1729_MOESM3_ESM.xlsx-Table_S4-Unnamed_31
Genes (16): ALDOC, ERCC1, RRM1, GNA11, RPS17, EPHA2, CDKN2B, ST6GAL2, NTRK3, BACH1, SMAD4, BORCS8-MEF2B, UGT1A1, CSF1R, JAK3, CDH12

Column: 12943_2023_1729_MOESM3_ESM.xlsx-Table_S4-Unnamed_32
Genes (16): TENT5C, NCOA3, ARID5B, ABCC6, CARM1, SALL1, SLITRK2, TFE3, B2M, CALR, XRCC1, MAPKAP1, SLC22A2, RAF1, TAF1, GATA1

Column: 12943_2023_1729_MOESM3_ESM.xlsx-Table_S4-Unnamed_33
Genes (16): PCDH17, SMO, ZNF521, RPS7, ROS1, NAT2, MITF, EPHX1, TEKT4, PRKACA, DMD, KCND2, TRAF2, GAST, FANCA, FLT4

Column: 12943_2023_1729_MOESM3_ESM.xlsx-Table_S4-Unnamed_34
Genes (16): PMS1, KMT2C, DPYD, CHD4, H1-2, CHUK, ARID1B, ABCC9, CHEK1, CA10, MDM4, PIM1, LTK, TSHZ3, EIF1AX, KMT2B

Column: 12943_2023_1729_MOESM3_ESM.xlsx-Table_S4-Unnamed_35
Genes (16): GOPC, CXCR4, ERF, TYMP, PARP2, CENPA, IQCJ, RAC2, SOX10, ABCC3, ELOC, CD79B, TEK, ABCC1, SLC34A2, ASTN1

Column: 12943_2023_1729_MOESM3_ESM.xlsx-Table_S4-Unnamed_36
Genes (16): YES1, BCOR, HGF, KDM5C, SDC4, NKX3-1, PDZRN3, VEGFA, AKT1, U2AF1, SUZ12, KCNA4, ABRAXAS1, STAT4, FGF10, IKZF1

Column: 12943_2023_1729_MOESM3_ESM.xlsx-Table_S4-Unnamed_37
Genes (16): H3C15, MST1, MED12, CYP17A1, DUSP4, PKD2, CRBN, TET1, IFNGR1, TNFAIP3, FGF3, PTEN, CYP2D6, FCGR3A, TCF3, FGF19

Column: 12943_2023_1729_MOESM3_ESM.xlsx-Table_S4-Unnamed_38
Genes (16): GSTT1, MAX, FBXW7, IGF2, ICOSLG, PXDNL, IL7R, USP1, SLC22A4, RUNX1, RRAGC, SDHAF2, DIS3, FAT3, DNAJB1, TFEB

Column: 12943_2023_1729_MOESM3_ESM.xlsx-Table_S4-Unnamed_39
Genes (16): RPL35A, POLDIP2, CDH18, AMOT, FANCD2, NTM, APC, MYB, SMYD3, DDR2, MST1R, HCN1, TAP1, PMAIP1, CD74, EZH1

Column: 12943_2023_1729_MOESM3_ESM.xlsx-Table_S4-Unnamed_40
Genes (16): CYBA, PTPRT, BABAM1, RYR2, LRIG3, RAD52, SMARCD1, ZFHX3, MAP2K4, PDCD1LG2, PTPRD, PAK5, RECQL4, JAK1, MSH2, CBR3

Column: 12943_2023_1729_MOESM3_ESM.xlsx-Table_S4-Unnamed_41
Genes (16): GSTM3, RET, DCK, ERBB3, RSPO2, TRPC5, SDHD, HTR1A, PAK6, ETV6, LZTR1, XIRP2, SLCO1B1, PRSS1, DCLRE1C, FUBP1

Column: 12943_2023_1729_MOESM3_ESM.xlsx-Table_S4-Unnamed_42
Genes (16): CBL, H3-4, TOP1, PLK2, PIK3CG, SHOC2, NLRC5, CD276, RPL5, KDR, BTK, EP300, BRIP1, DCAF12L2, CTNNB1, CHD2

Column: 12943_2023_1729_MOESM3_ESM.xlsx-Table_S4-Unnamed_43
Genes (16): MKRN3, PDGFRA, SLC49A4, ID3, G6PC3, ATP7A, PTPRS, SPRED1, PDK1, SMARCA4, IGFL3, WWTR1, AXL, HSD3B1, PIK3CD, TBP

Column: 12943_2023_1729_MOESM3_ESM.xlsx-Table_S4-Unnamed_44
Genes (16): PKD1, GABRA6, FGF14, AURKB, CYP3A4, FANCG, SRC, SMAD3, SNCAIP, TGFBR1, LPL, CHEK2, BCR, EPCAM, REL, TNFRSF17

Column: 12943_2023_1729_MOESM3_ESM.xlsx-Table_S4-Unnamed_45
Genes (15): STK40, MSH6, REG3A, F3, CTNNA1, FANCC, NTRK1, APOE, ZIM2, PDYN, CCNQ, LATS1, APCDD1, ASB18, KDM6A

Column: 12943_2023_1729_MOESM3_ESM.xlsx-Table_S4-Unnamed_46
Genes (16): NRG1, BCL2L2, EPHA7, BRAF, CREBBP, IRS1, ERRFI1, ARAF, DOT1L, SOX2, PRDM14, TSHR, ARID2, BMPR1A, SHMT1, TNR

Column: 12943_2023_1729_MOESM3_ESM.xlsx-Table_S4-Unnamed_47
Genes (16): MLH3, MUTYH, FAS, GNA13, ADH1C, MTHFR, SLC14A2, PDCD1, LRP1B, GSK3B, BRCA2, RPS10, SETBP1, H3C8, MTHFD1, LEPR

Column: 12943_2023_1729_MOESM3_ESM.xlsx-Table_S4-Unnamed_48
Genes (16): ZIC1, CCND3, STAT3, RECQL, PIK3R3, SPG7, ABL1, NCOR1, NTRK2, MAPK1, CIC, NTHL1, CYP2E1, KIF2B, RAC1, ERCC2

Column: 12943_2023_1729_MOESM3_ESM.xlsx-Table_S4-Unnamed_49
Genes (16): SETD2, PHOX2B, INHA, TRAF7, SESN3, ATRIP, POM121L12, NOS3, MAPK3, ESR1, ZNF831, PLCG2, NSD1, CDK6, H3C2, PRKN

Column: 12943_2023_1729_MOESM3_ESM.xlsx-Table_S4-Unnamed_50
Genes (16): CDH1, H3C11, PIK3CB, COL22A1, SPTA1, H3-3A, GEN1, EIF4A2, MBD4, REV3L, ATIC, REV1, NF1, ETV1, EGF, CBR1
